Paper: PMC11217491
Source: Rummagene, which extracts columns of genes from supplementary tables. Genes are given as human symbols even where the study used another organism, and not in the table's order.

Column: 44318_2024_122_MOESM8_ESM.xlsx-Hmga2-WT-TNFvsHmga2-5A-TNF-Unnamed_1; 44318_2024_122_MOESM8_ESM.xlsx-Empty-TNFvsEmpty-PBS-Unnamed_1; 44318_2024_122_MOESM8_ESM.xlsx-Hmga2-WT-TNFvsEmpty-TNF-Unnamed_1; 44318_2024_122_MOESM8_ESM.xlsx-Hmga2-5A-TNFvsEmpty-TNF-Unnamed_1
Genes (590): ALX3 ARGFX ARNT2 ASCL1 ATF2 ATF3 ATF4 ATF6 ATF7 ATOH7 BACH1 BACH2 BARHL1 BARHL2 BARX1 BARX2 BATF BATF3 BCL6 BCL6B BHLHA15 BHLHE22 BHLHE23 BHLHE40 BHLHE41 BNC2 BSX CDX1 CDX2 CDX4 CEBPA CEBPB CEBPD CEBPE CEBPG CLOCK CREB1 CREB3 CREB3L1 CREB3L4 CREM CTCF CTCFL CUX1 CUX2 DBP DLX1 DLX6 DMRT3 DMRTA1 DMRTA2 DMRTC2 DPRX DRGX DUX4 DUXA E2F1 E2F2 E2F3 E2F4 E2F6 E2F7 E2F8 EBF1 EBF3 EGR1 EGR2 EGR3 EGR4 EHF ELF1 ELF2 ELF3 ELF4 ELK1 ELK3 ELK4 EMX1 EMX2 EN1 EN2 EOMES ERF ESR1 ESR2 ESRRA ESRRB ESX1 ETS1 ETS2 ETV1 ETV2 ETV3 ETV4 ETV5 ETV6 ETV7 EVX1 EVX2 FERD3L FEV FIGLA FLI1 FOS FOSL1 FOSL2 FOXA1 FOXA2 FOXA3 FOXB1 FOXC1 FOXC2 FOXD1 FOXD2 FOXD3 FOXE1 FOXF2 FOXG1 FOXH1 FOXI1 FOXK1 FOXK2 FOXL1 FOXN3 FOXO4 FOXO6 FOXP1 FOXP2 FOXP3 GABPA GATA1 GATA2 GATA4 GATA5 GATA6 GBX1 GBX2 GCM1 GCM2 GFI1 GLI3 GLIS1 GLIS2 GLIS3 GMEB2 GRHL1 GRHL2 GSC GSC2 GSX1 GSX2 HAND2 HES1 HES2 HES5 HES6 HES7 HESX1 HEY1 HEY2 HIC2 HIF1A HINFP HLF HMBOX1 HNF1A HNF1B HNF4A HNF4G HOXA1 HOXA10 HOXA2 HOXA4 HOXA5 HOXA6 HOXA7 HOXA9 HOXB13 HOXB2 HOXB3 HOXB4 HOXB5 HOXB6 HOXB7 HOXB8 HOXB9 HOXC10 HOXC11 HOXC12 HOXC13 HOXC4 HOXC8 HOXC9 HOXD10 HOXD11 HOXD12 HOXD3 HOXD4 HOXD8 HOXD9 HSF1 HSF2 HSF4 IKZF1 INSM1 IRF2 IRF3 IRF4 IRF5 IRF6 IRF7 IRF8 IRF9 ISL2 ISX JDP2 JUN JUNB JUND KLF1 KLF10 KLF11 KLF12 KLF13 KLF14 KLF15 KLF16 KLF17 KLF2 KLF3 KLF4 KLF5 KLF6 KLF7 KLF9 LBX1 LBX2 LHX2 LHX5 LHX6 LHX9 LIN54 LMX1A LMX1B MAF MAFA MAFF MAFK MAX MAZ MEF2A MEF2B MEF2C MEF2D MEIS1 MEIS2 MEIS3 MEOX1 MEOX2 MGA MITF MIXL1 MLX MLXIPL MNT MNX1 MSANTD3 MSC MSX1 MSX2 MTF1 MXI1 MYB MYBL1 MYBL2 MYC MYCN MYF5 MYF6 MYOD1 MYOG MZF1 NEUROD1 NEUROG1 NEUROG2 NFATC3 NFATC4 NFE2 NFIA NFIB NFIC NFIL3 NFIX NFKB1 NFKB2 NFYA NFYB NFYC NHLH1 NHLH2 NKX2-2 NKX2-3 NKX2-4 NKX2-5 NKX2-8 NKX6-1 NKX6-2 NKX6-3 NOTO NR1D1 NR1D2 NR1I2 NR1I3 NR2C1 NR2C2 NR2F1 NR2F2 NR2F6 NR3C1 NR3C2 NR4A1 NR4A2 NR5A1 NR6A1 NRL OLIG1 OLIG2 OLIG3 ONECUT1 ONECUT2 ONECUT3 OSR1 OSR2 OTX1 OTX2 OVOL1 OVOL2 PATZ1 PAX1 PAX2 PAX3 PAX4 PAX5 PAX6 PAX9 PBX1 PBX2 PBX3 PDX1 PHOX2A PHOX2B PITX1 PITX2 PITX3 PKNOX1 PKNOX2 PLAG1 PLAGL2 POU1F1 POU2F1 POU2F2 POU2F3 POU3F1 POU3F2 POU3F3 POU3F4 POU4F1 POU4F2 POU4F3 POU5F1 POU5F1B POU6F1 POU6F2 PPARD PPARG PRDM1 PRDM9 PROP1 PROX1 PRRX1 PRRX2 RARA RARB RARG RAX RAX2 RBPJ REL RELA RELB REST RFX1 RFX2 RFX3 RFX4 RFX5 RFX7 RHOXF1 RORA RORB RORC RREB1 RUNX2 RUNX3 RXRB RXRG SATB1 SCRT1 SCRT2 SHOX SIX1 SIX2 SMAD2 SMAD3 SMAD5 SNAI1 SNAI2 SNAI3 SOHLH2 SOX10 SOX12 SOX13 SOX14 SOX15 SOX18 SOX2 SOX21 SOX4 SOX8 SOX9 SP1 SP2 SP3 SP4 SP5 SP8 SP9 SPDEF SPIB SPIC SREBF1 SREBF2 SRF SRY STAT1 STAT3 TBP TBR1 TBX1 TBX15 TBX18 TBX19 TBX2 TBX20 TBX21 TBX3 TBX4 TBX5 TBXT TCF12 TCF21 TCF3 TCF4 TCF7 TCF7L1 TCF7L2 TCFL5 TEAD1 TEAD2 TEAD3 TEAD4 TEF TFAP2A TFAP2B TFAP2C TFAP2E TFAP4 TFCP2 TFDP1 TFE3 TFEB TFEC TGIF1 TGIF2 TGIF2LX TGIF2LY THAP1 THRA THRB TLX2 TP53 TP63 TP73 TRPS1 TWIST1 UNCX USF1 USF2 VAX1 VAX2 VENTX VEZF1 VSX1 VSX2 XBP1 YY2 ZBED1 ZBED2 ZBTB12 ZBTB14 ZBTB18 ZBTB26 ZBTB32 ZBTB33 ZBTB6 ZBTB7A ZBTB7B ZBTB7C ZEB1 ZFP14 ZFP42 ZFP57 ZIC1 ZIC4 ZIC5 ZIM3 ZKSCAN1 ZKSCAN3 ZKSCAN5 ZNF135 ZNF136 ZNF140 ZNF143 ZNF148 ZNF16 ZNF189 ZNF211 ZNF214 ZNF24 ZNF257 ZNF263 ZNF274 ZNF281 ZNF282 ZNF317 ZNF320 ZNF324 ZNF331 ZNF341 ZNF343 ZNF354A ZNF354C ZNF382 ZNF384 ZNF410 ZNF416 ZNF417 ZNF418 ZNF449 ZNF454 ZNF460 ZNF528 ZNF530 ZNF549 ZNF574 ZNF582 ZNF610 ZNF652 ZNF667 ZNF669 ZNF675 ZNF680 ZNF682 ZNF684 ZNF692 ZNF701 ZNF707 ZNF708 ZNF740 ZNF75D ZNF76 ZNF768 ZNF784 ZNF8 ZNF816 ZNF85 ZNF93 ZSCAN29 ZSCAN31 ZSCAN4
